Source: Rummagene, which extracts columns of genes from supplementary tables. Genes are given as human symbols even where the study used another organism, and not in the table's order.

Genes (119): ALYREF, ANKRD17, CELF1, CNOT4, DHX8, EIF2S1, EIF3B, EIF3G, ESRP1, FUBP3, FXR1, G3BP1, G3BP2, GRSF1, GTF3A, HELZ, HNRNPA3, HNRNPH2, HNRNPK, IGF2BP2, KHSRP, KIN, LARP1, LARP4B, LENG9, LSM1, LSM10, LSM4, MBNL1, MCM3AP, MCTS1, MEX3C, MKRN1, MKRN2, MTHFSD, NOL8, NUP42, PABPC1, PABPC1L, PABPN1, PARP10, PCBP1, PNPT1, POLDIP3, POLR2G, PPIE, PPIL4, PTBP3, PUF60, PUM1, PUM2, PUM3, RALY, RBM12, RBM17, RBM18, RBM22, RBM25, RBM26, RBM27, RBM34, RBM39, RBM4, RBM42, RBM7, RBM8A, RBMX2, RC3H2, RNF113A, RO60, RRP7A, SAMD4B, SCAF4, SCAF8, SF3A1, SLIRP, SNRNP70, SNRPB, SNRPB2, SNRPD1, SNRPD3, SNRPE, SPEN, SRSF4, SRSF5, SRSF6, SRSF8, SSB, SUGP1, SUPT6H, SYNCRIP, TAF15, THUMPD1, THUMPD2, THUMPD3, TIPARP, TNRC6A, TRA2B, TRMT1, TRMT2A, TTC14, TUT1, U2AF1L4, U2AF2, U2SURP, YTHDC2, YTHDF1, YTHDF3, ZC3H11A, ZC3H13, ZC3H14, ZC3H15, ZC3H18, ZC3H3, ZC3H7B, ZCCHC17, ZFR, ZGPAT, ZRSR2
Column: pgen.1006306.s005.docx-0-RBP_mRNA_alteration_TCGA
Caption: RBPs which were altered in 10% (51/516) or more of HNSCC patients (Fig 1B, **S2 Table**)  RBP with mRNA alteration.(DOCX)  Click here for additional data file

Genes (34): ANKRD17, CPSF4, CPSF6, CSDE1, DDX53, ELAVL2, ESRP1, FXR1, HELZ, HNRNPA3, IGF2BP2, KHDRBS3, LSM1, MBNL1, PABPC1, PUF60, PUM3, RBM10, RBM14, RBM26, RBM3, RBM4, RBM4B, TIPARP, TNRC6A, TRA2B, TTC14, U2SURP, YTHDF3, ZC3H15, ZC3H3, ZC3H4, ZFR, ZRSR2
Column: pgen.1006306.s004.docx-0-RBP_with_DNA_copy_number_variation_and_mutation_HNSCC_302
Caption: analyzed for copy number alterations and mutation status with 5% cut off (Fig 1A, **S1 Table**)  RBP with DNA copy number variation and mutation.(DOCX)  Click here for additional data file

Paper: PMC5015924
